Source: Rummagene, which extracts columns of genes from supplementary tables. Genes are given as human symbols even where the study used another organism, and not in the table's order.

Genes (8): PKD1, MDM2, ATF6, RHOA, FIS1, APAF1, NOTCH3, CDC42
Column: 12864_2024_Article_10121.nxml-Table_1-Genes

Paper: PMC10900603
